Paper: PMC10239510
Source: Rummagene, which extracts columns of genes from supplementary tables. Genes are given as human symbols even where the study used another organism, and not in the table's order.

Column: 41522_2023_396_MOESM1_ESM.pdf-5-Gene
Caption: a propylthiouracil (PTU)-induced hypothyroidism rat model, with L-thyroxine (T4) as a reference drug (Fig. **1a**)  Supplementary Information
Genes (11): FFAR2, FFAR3, GAPDH, GLP1R, GPR65, HDAC4, HTR1F, IL15, IL6, NR1H4, PCNA
